Paper: PMC13777690
Gene lists read by software from the paper's tables and supplementary files (Rummagene). Names were converted to human gene symbols, whatever the organism studied; row order is not kept.

Column: DataSheet3.xlsx-Raw_iTRAQ-Gene_name
Genes (19): ACSS1, AGRN, ANK2, BASP1, CRABP2, EPPK1, FLNC, HOOK1, NCOR2, NDRG2, NQO1, PDLIM3, PLCD3, PPM1E, PTGR1, PTK7, PXDN, SULT1A4, TUBA4A
